Source: Rummagene, which extracts columns of genes from supplementary tables. Genes are given as human symbols even where the study used another organism, and not in the table's order.

Genes (15): AKT1, DNMT3A, GAPDH, MMP1, MMP2, NOP2, NSUN2, NSUN3, NSUN4, NSUN5, NSUN6, NSUN7, SMOX, TET2, YBX1
Column: ADVS-11-2302379-s001.pdf-1-Antibody

Paper: PMC11132058
